Paper: PMC12571262
Source: Rummagene, which extracts columns of genes from supplementary tables. Genes are given as human symbols even where the study used another organism, and not in the table's order.

Column: pone.0332261.s004.xlsx-Fig_3-Unnamed_0; pone.0332261.s004.xlsx-Table_S1-Unnamed_0; pone.0332261.s004.xlsx-Table_S2-Unnamed_0; pone.0332261.s004.xlsx-Table_S3-Unnamed_0
Genes (9): CD46, CD55, CD59, CD63, CD93, CEACAM8, FCGR1A, FUT4, SELL
